Paper: PMC3668631
Gene lists read by software from the paper's tables and supplementary files (Rummagene). Names were converted to human gene symbols, whatever the organism studied; row order is not kept.

Column: cddis201393x2.doc-0-Unnamed_0
Caption: Click here for additional data file
Genes (19): PHB1, ANXA6, CKAP4, PEPD, PDIA3, ACTB, EIF3I, RCN3, PRDX4, ERP29, ANXA2, C6orf58, GSTP1, HSPA5, EEF1D, HSPB1, TPM4, UCHL1, P4HA1
